Paper: PMC3040305 (part 2 of 2)
Gene lists read by software from the paper's tables and supplementary files (Rummagene). Names were converted to human gene symbols, whatever the organism studied; row order is not kept.

Column: 10585_2010_9367_MOESM1_ESM.xls-Suppl_Table_S7_-_Transcription-Gene_Symbol
Caption: Supplementary material 1 (XLS 1025 kb)
Genes (218): ADIRF ALYREF APEX1 ATF1 ATF3 ATF7IP BACH1 BMAL1 BMAL2 BNC2 CAVIN1 CEBPG CEP170 CEP290 CEP70 CHD4 CNBP CYLD DACH1 DLX2 EHF EID2B EID3 ELF3 ELL3 EPAS1 ERF ESRP1 ESRP2 ETS1 ETV6 FOSL2 FOXA1 FOXA2 FOXN3 FOXO1 FRY GAR1 GATA6 GLIS3 GRHL1 H1-0 H1-10 H1-2 H1-3 H1-4 H1-5 H2AC11 H2AC17 H2AC18 H2AC20 H2AC6 H2AX H2AZ1 H2BC11 H2BC15 H2BC9 H3C10 H4C14 HHEX HIF3A HIVEP1 HMGA1 HMGA2 HMGN1 HMGN2 HMGN3 HMGN4 HNF4G HNRNPA0 HNRNPA1 HNRNPA2B1 HNRNPAB HNRNPC HNRNPF HNRNPH3 HNRNPU HOPX HOXD1 HSF2 HSF2BP ID2 ID3 ID4 IER5 ILF2 ILF3 IRX3 IRX5 ISL1 JDP2 JPT1 KLF10 LARP6 LBH LHFPL6 LMTK3 LOX LOXL2 MAML2 MAML3 MEF2C MKX MLXIP MXD1 MYC MYEF2 NFIB NFKB2 NKX2-1 NKX3-2 NMI NOLC1 NONO NOVA2 NPM1 NR1D2 NR4A1 NR4A3 NRIP1 NSD2 NUCLEOLIN NUMA1 NUP210 NUTF2 ONECUT2 OVOL2 PABPN1 PAX9 PBX2 PBXIP1 PCBD1 PGBD1 PHB1 PHB2 PHF19 PHTF1 PITX1 PITX2 POU3F2 PRPF8 PRR3 PTBP1 PTBP3 QKI RALY RBM14 RBM25 RBM3 RBM47 RBMS3 RBMX RELA REV1 RNF141 RNF144B RNF208 RNF43 RUNX2 SAMD11 SATB2 SF3A2 SF3B1 SF3B2 SF3B3 SFPQ SLC2A4RG SNAI1 SNAI2 SNAPC1 SNRPB2 SNRPD2 SNRPD3 SOX12 SOX13 SP100 SP3 SPDEF SPEG SREBF1 SRSF1 STAT3 STAU2 STRBP SUZ12 SYNE2 TBL1XR1 TC2N TCEAL8 TCF4 TEAD2 TFAP2C TFDP1 TLE1 TLE4 TOP2A TOX TP63 TRERF1 TWIST1 UBTF XRCC5 XRCC6 ZBTB20 ZBTB38 ZBTB7B ZEB1 ZEB2 ZFPM2 ZNF165 ZNF385B ZNF45 ZNF569 ZNF608 ZNF697 ZNF750 ZNF823 ZSCAN16

Column: 10585_2010_9367_MOESM1_ESM.xls-Suppl_Table_8_-_EMT_modulated-Gene_Symbol
Caption: Supplementary material 1 (XLS 1025 kb)
Genes (1155): AASS ABCA12 ABCA13 ABCA2 ABCC3 ABCG2 ABHD11 ABHD17C ABR ACAT2 ACKR3 ACLY ACOT4 ACOT7 ACSL1 ACSL4 ACTN4 ACVR2A ADA ADAM15 ADAM8 ADAMTS1 ADAMTS3 ADAP1 ADGRF1 ADGRL2 ADIRF ADPGK AFDN AGPAT2 AGPAT3 AGPAT4 AGR2 AGR3 AHCY AHNAK AHNAK2 AIF1L AJUBA AKAP12 AKT3 AKTIP ALDH1A3 ALDH1L2 ALDH2 ALDH3A1 ALDH3A2 ALDH3B2 ALDH5A1 ALYREF AMOTL2 AMPD2 ANGPT1 ANLN ANO1 ANO9 ANXA3 ANXA6 ANXA9 AOX1 AP1M2 AP1S2 AP1S3 APCDD1L APEX1 APOE APOL3 AREG ARFGEF3 ARG2 ARHGAP29 ARHGAP42 ARHGAP8 ARHGDIB ARHGEF16 ARHGEF4 ARMCX1 ARMCX2 ARRB1 ARRDC1 ASAH1 ASNS ASPH ASS1 ATF1 ATF3 ATF7IP ATP2C2 ATP6V0E2 AXL B3GNT3 BACH1 BAG2 BAIAP2 BARD1 BCAM BCAN BCAR1 BCAT1 BCL11A BCL2L1 BCL7A BEX3 BID BIK BIRC3 BLVRA BMAL1 BMAL2 BMF BMP1 BMPR2 BNC2 BOC BSG BSPRY BTC BTG3 C11orf52 C1orf210 CALB2 CALD1 CALM1 CALR CALU CAMK2N1 CAMSAP3 CAPN1 CAPN8 CAPNS1 CARMIL2 CAST CAT CAV1 CAVIN1 CBR1 CCDC125 CCDC80 CCL26 CCN1 CCN2 CCNA2 CCNB1 CCND1 CCNF CCNT2 CCNYL1 CD24 CD44 CD9 CDA CDC50B CDCA7L CDH1 CDH11 CDH2 CDH3 CDK14 CDK17 CDKN1C CDKN2AIP CDKN2B CDKN2D CDKN3 CDS1 CDS2 CEACAM6 CEBPG CELSR2 CEP170 CEP290 CEP70 CERCAM CGNL1 CHD4 CHSY1 CKB CKMT1A CLCF1 CLDN3 CLDN4 CLDN7 CLIC4 CLIP4 CMAS CNBP CNN3 CNOT12 COBL COBLL1 COCH COL12A1 COL14A1 COL1A1 COL3A1 COL5A2 COL7A1 COL9A2 CORO1A CORO2A CPQ CPT1A CRB3 CRISPLD1 CRLF1 CSF1 CSF2RA CST3 CTH CTNNA1 CTNNB1 CTNNBIP1 CTNND1 CTSC CTSD CTSF CTTN CXCL1 CXCL8 CYB5A CYBRD1 CYLD CYSLTR1 DACH1 DAPP1 DBN1 DCLK1 DDIT4 DENND11 DENND2A DHCR24 DIAPH1 DIAPH2 DIDO1 DISP2 DKK1 DLG3 DLX2 DMPK DNAJB5 DOCK9 DOK7 DSC2 DSG2 DSP DST DUSP4 DUSP6 DVL1 DYNC2I2 ECH1 ECHDC2 ECI1 EDN1 EEF1A2 EEF1D EFEMP2 EFNA1 EFNB2 EFNB3 EGFR EHF EID2B EID3 EIF3C EIF4E EIF5A ELF3 ELFN2 ELL3 ELMO3 EMP1 EMP2 ENAH ENG ENO1 ENPEP ENPP4 EOGT EPAS1 EPB41 EPB41L1 EPB41L4B EPB41L5 EPCAM EPHA3 EPHA5 EPN3 EPPK1 EPS8 EPS8L1 EPS8L2 ERBB2 ERBB3 EREG ERF ERH ESRP1 ESRP2 ETFB ETS1 ETV6 EVPL EXPH5 EZR F11R F2R F5 FA2H FABP5 FAM110A FAM13C FAM216A FAM221A FAS FASN FAT4 FBLN1 FBLN2 FBN1 FBP1 FDXR FER FGF1 FGF2 FGFBP1 FGFR1 FHL1 FHL3 FILIP1L FKBP7 FLNA FLRT2 FLRT3 FN1 FNBP1 FOSL2 FOXA1 FOXA2 FOXN3 FOXO1 FRK FRMD6 FRY FTH1 FUT2 FUT9 FXYD3 FYCO1 FYN FZD2 FZD5 G3BP1 G3BP2 G6PD GAB1 GABARAPL1 GADD45B GALNT12 GALNT2 GALNT6 GANAB GAR1 GAS6 GATA6 GATM GCNT3 GCOM1 GEM GFPT1 GFPT2 GGCT GGT1 GHR GIPC1 GIT2 GLIPR1 GLIS3 GLRX GLS GLUD1 GLUD2 GNAI1 GNB4 GNG11 GOLIM4 GPC1 GPC6 GPD1L GPR160 GPR176 GPR37 GPR87 GPRC5A GPRC5B GPX1 GPX3 GRB2 GRB7 GREB1 GRHL1 GRTP1 GSN GSR GSTA4 GSTM3 GSTO1 GSTP1 GULP1 H1-0 H1-10 H1-2 H1-3 H1-4 H1-5 H2AC11 H2AC17 H2AC18 H2AC20 H2AC6 H2AX H2AZ1 H2BC11 H2BC15 H2BC9 H3C10 H4C14 HADH HBEGF HDGF HDHD3 HHEX HIF3A HILPDA HIVEP1 HK2 HMCN1 HMGA1 HMGA2 HMGN1 HMGN2 HMGN3 HMGN4 HMOX1 HNF4G HNRNPA0 HNRNPA1 HNRNPA2B1 HNRNPAB HNRNPC HNRNPF HNRNPH3 HNRNPU HOOK1 HOPX HOXD1 HPCAL1 HPGD HS3ST3A1 HSF2 HSF2BP HSH2D HSP90AA1 HSP90B1 HSPA13 HSPA4L HSPA5 HSPA9 HSPBAP1 ID2 ID3 ID4 IDH3G IER5 IGF1R IGFBP2 IGFBP4 IGFBP7 IGSF3 IKBIP IL11 IL18 IL1R1 IL1RAP IL1RAPL1 IL2RB IL31RA IL4R IL6 IL6R IL6ST IL7 IL7R ILF2 ILF3 IMPA2 INA INHBB IPO4 IPO5 IRX3 IRX5 ISL1 ITGA5 ITGA6 ITGAV ITGB1 ITGB2 ITGB3 ITGB4 ITGB8 ITPR2 JAG2 JAK2 JDP2 JPT1 JUP KCNK1 KCNMA1 KCNV1 KCTD15 KDF1 KHK KIF13B KIF9 KIRREL1 KISS1R KITLG KLF10 KLHL23 KLRC4 KRT15 KRT18 KRT19 KRT7 KRT8 KRT80 KRTCAP3 LAD1 LAMA3 LAMA5 LAMB1 LARP6 LBH LCP1 LDHA LEMD1 LHFPL6 LIMA1 LIMS1 LIN7C LIX1L LLGL2 LMNA LMO7 LMTK3 LOX LOXL2 LPAR6 LPXN LRATD1 LRATD2 LRBA LRIG3 LRP1 LRP5 LRRC49 LRRC8B LRRC8C LSR LUM LYN LYPD3 MAF MAFF MAGED2 MAL2 MAMDC2 MAML2 MAML3 MANSC1 MAP3K3 MAP3K8 MAP7 MAPK1 MAPK13 MAPK14 MAPRE1 MARCKS MARVELD2 MATCAP2 MATN2 MB MBOAT1 MBP MCM4 MEF2C MET MFAP2 MGST1 MGST2 MGST3 MIF4GD MISP MKNK2 MKX MLKL MLPH MLXIP MMP13 MMP14 MMP9 MPDZ MPP7 MPZL2 MRC2 MSRB3 MST1R MTA1 MTSS2 MUC1 MUC15 MUC20 MUC4 MUC5B MVP MXD1 MXRA7 MYC MYEF2 MYH10 MYH14 MYH9 MYL6 MYL9 MYLK MYO1D MYO3B MYO5C NAA15 NAMPT NAPRT NBEAL2 NBL1 NCKAP1 NDST3 NECTIN2 NECTIN3 NECTIN4 NEDD4 NEDD9 NEXN NFIB NFKB2 NGEF NHERF1 NHERF2 NHSL3 NIBAN1 NIBAN2 NIPAL3 NKD2 NKX2-1 NKX3-2 NME2 NMI NMNAT2 NMT2 NOLC1 NONO NOTCH3 NOVA2 NOXA1 NPM1 NPNT NQO1 NQO2 NR1D2 NR4A1 NR4A3 NRCAM NRG1 NRIP1 NRK NSD2 NTNG1 NUCLEOLIN NUDT1 NUDT19 NUMA1 NUP210 NUTF2 OAT OCLN OLA1 OLFML2A OLFML2B ONECUT2 OSBPL6 OTUB1 OVOL2 P3H1 P3H2 P4HA2 P4HB PA2G4 PABPN1 PAFAH1B2 PAK6 PALLD PAM PAPLN PARD3 PARD6A PATJ PAX9 PBX2 PBXIP1 PCBD1 PCDH9 PCDHB14 PCDHB15 PCDHGA10 PCNA PCOLCE2 PDCD6 PDCD6IP PDGFA PDGFB PDGFC PDGFRA PDIA3 PDIA4 PDLIM4 PDLIM7 PEA15 PERP PEX1 PFKFB3 PFKFB4 PFKP PGBD1 PGM2 PHB1 PHB2 PHF19 PHLDA2 PHLDB2 PHTF1 PI4K2B PIERCE2 PIK3C2B PIK3CB PIK3R1 PIK3R3 PIP4P2 PITX1 PITX2 PKIB PKM PKN1 PKP2 PKP3 PLAAT3 PLAC8 PLAU PLAUR PLCG1 PLD3 PLEC PLEKHA7 PLEKHB1 PLEKHG1 PLEKHO1 PLGLB1 PLLP PLOD1 PLPP1 PLS1 PLS3 PLTP PLXDC2 PLXND1 PM20D2 PMEPA1 PMP22 PNPLA3 POC1A POGLUT2 POU3F2 PPA2 PPL PPM1H PPP1R3C PPP1R9A PPP2R1A PPP2R2B PRDX2 PRDX5 PRICKLE1 PRKAR1A PRKCD PRKCH PRKD1 PRLR PRODH PROM2 PRPF8 PRR16 PRR3 PRRG4 PRSS23 PRSS33 PRSS8 PSAT1 PSMB10 PSMB8 PTAFR PTBP1 PTBP3 PTGES PTGES3 PTGS2 PTHLH PTK2 PTK2B PTK6 PTMS PTPN11 PTPN14 PTPRG PTPRK PTTG1 PTX3 PXDC1 PXN PYGB PYROXD1 QKI RAB11FIP1 RAB11FIP4 RAB25 RAB2A RAB38 RAB3D RALGPS1 RALY RAPGEF5 RASEF RASGEF1C RASSF5 RASSF8 RBM14 RBM25 RBM3 RBM47 RBMS3 RBMX RECK RELA REPIN1 RET REV1 RFLNB RGL3 RHOF RHOV RHPN1 RHPN2 RNASET2 RNF141 RNF144B RNF150 RNF208 RNF25 RNF43 ROBO1 RPH3AL RPL39L RPP25 RPS6KA1 RPS6KA2 RRAD RUNDC3B RUNX2 S100A10 S100A11 S100A14 S100A2 S100A4 S100A6 S100P SAMD11 SAT1 SATB2 SBK1 SCAMP2 SCD SCG5 SCN2A SCNN1A SCUBE3 SDR16C5 SEC23A SECTM1 SEMA3C SEMA4D SEMA6A SENP7 SEPTIN9 SERPINB1 SERPINB5 SERPINE1 SERPINF1 SERPINH1 SESN2 SF3A2 SF3B1 SF3B2 SF3B3 SFN SFPQ SGCB SGK1 SGMS2 SGPP2 SH2B3 SH3BGRL2 SH3GLB2 SH3YL1 SHANK3 SHB SHC1 SHMT1 SHROOM3 SHTN1 SIGIRR SKIL SLAIN1 SLC16A1 SLC16A14 SLC16A3 SLC16A5 SLC1A1 SLC25A10 SLC25A42 SLC25A45 SLC25A5 SLC25A6 SLC26A2 SLC27A2 SLC29A2 SLC2A4RG SLC38A4 SLC39A11 SLC39A4 SLC3A2 SLC40A1 SLC44A4 SLC60A1 SLC67A1 SLC6A6 SLC7A5 SLCO2A1 SLCO4A1 SMPD1 SMPDL3B SNAI1 SNAI2 SNAPC1 SNCG SNRPB2 SNRPD2 SNRPD3 SOBP SORBS3 SORL1 SORT1 SOX12 SOX13 SP100 SP3 SPARC SPATA13 SPDEF SPEG SPINT1 SPINT2 SPP1 SPTBN2 SRC SRD5A3 SREBF1 SRPX SRSF1 SSH3 SSPN ST14 ST3GAL2 ST3GAL5 ST6GALNAC1 ST6GALNAC3 ST6GALNAC6 STAP2 STARD10 STAT3 STAU2 STING1 STK39 STOM STON1 STRBP STS STX2 SULT2B1 SUSD2 SUZ12 SYK SYNC SYNE2 SYNGR2 SYNGR3 SYNPO SYT7 SYTL1 SYTL2 SYTL5 TACSTD2 TAGLN TAOK3 TBC1D2 TBC1D8 TBL1XR1 TC2N TCEAL8 TCF4 TEAD2 TENT5B TFAP2C TFDP1 TFPI2 TGFA TGFB1 TGFB1I1 TGFB2 TGFBI TGFBR1 TGFBR2 TGM2 THBS1 THBS2 THBS3 TJP1 TJP2 TJP3 TKT TLE1 TLE4 TLN2 TM4SF1 TM7SF2 TMC4 TMC5 TMC6 TMC8 TMCO4 TMEM125 TMEM158 TMEM40 TMEM44 TMEM45B TMEM59L TMEM61 TMEM62 TMEM63A TMEM64 TMPRSS11E TMPRSS4 TMTC2 TNC TNFAIP2 TNFAIP3 TNFAIP8 TNFRSF10A TNFRSF10C TNFRSF9 TNS4 TOB1 TOM1L1 TOP2A TOX TP63 TPD52 TPM1 TPM2 TRAP1 TRERF1 TRHDE TROAP TRPC1 TSGA10 TSPAN1 TSPAN13 TSPAN8 TST TTC9 TUBA1A TUBB6 TWIST1 TXN TYRO3 UBB UBTF UCHL1 UCN2 UCP2 UNC93B1 UQCR10 USP43 USP5 USP53 VASH1 VAV3 VCAN VIM VSTM2L WFDC3 WIF1 WIPF1 WIPI1 WWC2 XRCC5 XRCC6 YARS1 YARS2 YES1 YWHAB YWHAZ ZBTB20 ZBTB38 ZBTB7B ZDHHC17 ZDHHC21 ZEB1 ZEB2 ZFPM2 ZNF165 ZNF385B ZNF45 ZNF569 ZNF608 ZNF697 ZNF750 ZNF823 ZSCAN16

Column: 10585_2010_9367_MOESM1_ESM.xls-Suppl_Table_9_-_Phosphosites-Gene_Symbol
Caption: Supplementary material 1 (XLS 1025 kb)
Genes (49): ADAR AHNAK AHNAK2 CANX CCDC6 CDCP1 CNOT12 CTNND1 DPYSL2 EDC3 EGFR EIF4G1 EIF5B EPHA2 EPPK1 GBF1 GSK3A HDGF HNRNPA2B1 HSP90AB1 KPNA2 LCP1 LIG1 LIMA1 LMNA MAP4 MAPK1 MCM2 NIBAN2 NMT1 NUMA1 PALLD PAXX PKN1 PPP6R3 PTK2 PXN SFPQ SH2D3A SQSTM1 SSB STK10 STRIP1 TCOF1 THRAP3 UBQLN2 UNC13D YAP1 ZRANB2

Column: 10585_2010_9367_MOESM1_ESM.xls-Suppl_Table_10_Phosphopep-Symbol
Caption: Supplementary material 1 (XLS 1025 kb)
Genes (276): AAK1 ABCC4 ABCF1 ACACA ACIN1 ACLY ACTB ACTC1 ACTG1 ADAR AFAP1 AFDN AFTPH AHNAK AHNAK2 AHSG AKAP11 AKAP13 ANKS1A APEH API5 ARHGAP5 ARHGEF2 ASAP1 ATP2A2 ATXN2L BAG6 BAIAP2L1 BCLAF1 BIN1 CALM1 CAMSAP3 CANX CAP1 CARMIL1 CASC3 CCDC6 CDCP1 CDK11A CGN CHMP7 CHTF18 CNOT12 CTNNA1 CTNND1 CTPS1 CTR9 CTTN CUL4B DCAF6 DDX46 DKC1 DNAJC5 DOCK6 DOCK7 DPYSL2 DSG2 DYNC1LI1 EDC3 EDC4 EEF1A1 EEF1A2 EEF1D EEF2 EGFR EHBP1 EIF2A EIF3B EIF3C EIF4B EIF4G1 EIF5B EML4 EPHA2 EPPK1 EPRS1 ESYT2 EWSR1 EXOSC9 FASN FBXW9 FLCN FLVCR1 FNBP1L FOXK1 G3BP1 GAPDH GBF1 GFPT1 GORASP2 GSK3A GTPBP1 H4C1 HACD3 HDAC7 HDGF HNRNPA2B1 HNRNPD HNRNPH1 HSF1 HSP90AA1 HSP90AB1 HSPB1 HUWE1 IRF2BP2 IRS2 ITGB4 JPT1 KHSRP KLHDC4 KPNA2 KPNA3 KRT18 KTN1 LARP1 LARP4 LCP1 LIG1 LIMA1 LMNA LRRFIP1 LSR LUZP1 LYN MAP1B MAP1S MAP3K2 MAP4 MAPK1 MCM2 MCM3 MEPCE MLF2 MTDH MYH14 MYH9 NAPRT NCAPG NCBP1 NELFE NIBAN2 NMD3 NMT1 NRBP1 NSUN2 NUCKS1 NUCLEOLIN NUFIP2 NUMA1 OGFR PAFAH1B2 PAK1 PAK2 PALLD PALM2AKAP2 PATJ PAXX PDE4D PDPK1 PDXDC1 PGM1 PGM3 PGRMC1 PGRMC2 PHACTR4 PHLDB2 PI4K2A PI4KB PKM PKN1 PKN2 PKP3 PLEC PML POP1 PPP6R3 PRKAR1A PRKAR2A PRKCA PRRC2A PRRC2B PRRC2C PSEN1 PTK2 PTPN12 PXN PYGO2 RAD23B RALGAPA1 RBM39 RETREG3 RFFL RIPOR1 RNF139 RPLP0 RPS3 RRBP1 RTN4 SAC3D1 SCEL SCFD1 SCRIB SDAD1 SEC16A SEC31A SEC62 SF3A1 SFPQ SH2D3A SH3KBP1 SHB SHROOM3 SKIC2 SLC4A1AP SLC4A7 SLK SLTM SMC4 SMN1 SORBS3 SQSTM1 SRRM1 SRRM2 SSB SSRP1 STK10 STK3 STRIP1 STT3B TACC3 TBC1D15 TCOF1 THRAP3 TJAP1 TJP1 TJP2 TLE3 TMF1 TMX1 TNS3 TOMM22 TOMM70 TRAFD1 TRIM16 TRIM2 TRIM25 TRIM28 TRIP10 TUBA1B TUBA1C TUBB TUBB3 TUBB4B UBA1 UBAP2L UBE4B UBL7 UBQLN2 UBR4 UBXN7 UFL1 UNC13D UNG USP10 USP24 USP7 VCL WDHD1 WRAP53 WTAP XRN2 YAP1 YBX1 ZFYVE19 ZNF185 ZRANB2

Column: 10585_2010_9367_MOESM1_ESM.xls-Suppl_Table_12_-_Model_Diff-Gene_Symbol
Caption: Supplementary material 1 (XLS 1025 kb)
Genes (752): ABCC4 ABCD3 ABHD2 ABL1 ABLIM3 ACKR3 ACLY ACSL4 ACTN1 ADAM10 ADAM19 ADAM28 ADAM9 ADM AGR2 AHR ALCAM ALDH1A3 ALDH1L2 ALDH6A1 ALDOA ALG10 ALG13 ALPK2 AMIGO2 ANK3 ANKMY2 ANKRD13A ANKRD29 ANXA3 AP3B2 APOL6 APOOL ARHGAP30 ARHGEF10 ARHGEF18 ARHGEF2 ARK2N ARL14 ARL4C ARL6IP1 ARMCX2 ASAP2 ASCC2 ASF1A ASPH ASS1 ATAD2 ATF1 ATP6AP1 ATP8A1 B3GALNT1 B3GLCT BAG2 BASP1 BBS1 BCHE BCL3 BCOR BEAN1 BMI1 BMP2 BNIP3 BORA BPGM BRCA1 BRMS1L BST2 BTG1 BTN3A2 C19orf33 C1orf115 C6orf141 C6orf62 CACNA2D4 CALU CAND2 CAPG CAPRIN2 CARD10 CARD19 CARD8 CASK CASP4 CAT CAV1 CAVIN1 CBLN3 CCDC38 CCDC88A CCL2 CCNB2 CCNG1 CCNG2 CD24 CD302 CD44 CD55 CD59 CD83 CDC25B CDC42EP3 CDC50A CDCA7 CDH12 CDK10 CDK17 CDKN1B CDKN2A CDT1 CEACAM1 CEBPD CELF3 CENPF CENPH CENPN CENPU CEP15 CEP78 CERS6 CETN2 CFH CFHR2 CFHR4 CFI CGN CHD1L CHFR CHMP4C CHST3 CKAP2 CLCC1 CLCF1 CLDN1 CLEC2D CLEC7A CLIC5 CLIP4 CLN8 CNKSR3 CNNM2 COG3 COPA COXFA4L3 CP CPD CPE CPLX1 CPNE8 CREB5 CRISPLD1 CRKL CROT CRTC3 CSNK1A1 CST6 CT83 CTDSPL2 CTH CX3CL1 CXCL2 CYP1B1 CYP24A1 CYP27C1 CYP4X1 CYS1 CYTH3 DAB2IP DCXR DDX42 DENND1B DENND4C DEPTOR DHX9 DKK1 DLG4 DLGAP1 DNA2 DNAJA4 DNAJC12 DNAJC15 DNASE1 DNER DPY19L1 DPY19L2 DPYD DSC2 DTX3 DUSP10 DUSP4 E2F8 EFEMP1 EFHD1 EFNB2 EGR2 EHBP1 EID3 EIF2AK2 ELL2 ELOVL7 EMD EML1 EMP1 EOLA1 EPAS1 EPDR1 EPHB2 EPHX4 EPN2 EPS8 ESYT2 EWSR1 EXD2 EZH2 F2R F2RL1 F2RL2 F3 FABP4 FAF1 FAM111A FAM171B FAM216A FAM219A FAM222A FAM3C FANCD2 FANCI FBXO6 FERMT1 FGF2 FH FLNB FMR1 FMR1NB FOS FOXC1 FOXF1 FOXR1 FRAS1 FRMD4B FSD1L FSTL5 FUNDC2 FXYD5 FZD7 G6PD GAB1 GAD1 GALM GALNT10 GBP2 GCHFR GCLM GDAP1 GDI1 GINS1 GINS2 GJA3 GLDN GLMN GLMP GLRX GLUL GMFG GNAI1 GNE GOLGA4 GOPC GPD2 GPR157 GPR39 GPR87 GPRC5A GPRC5C GPX1 GPX3 GRAMD2B GSAP GSTA4 GYS1 H3-3B HAS2 HAT1 HDGFL3 HDX HELLS HERC5 HERC6 HGSNAT HMCN1 HMGA1 HMGA2 HMGN5 HMOX1 HOGA1 HOXA5 HPRT1 HPSE HSD17B14 HSD17B6 HSF2 HSF2BP HSP90B1 HSPA8 HSPA9 HUS1 ID2 ID3 IDH3G IDS IFI16 IFI27 IFI35 IFI44 IFI44L IFI6 IFIH1 IFIT1 IFIT2 IFIT3 IFITM1 IFITM3 IGDCC4 IGF2BP3 IGFBP3 IGFBP6 IKZF2 IL1RAPL1 IL6R INA INHBE INO80B INPP4B INSIG1 IPO4 IRF7 ISG15 ITGAE ITGB6 ITPRID2 JAG1 JARID2 JCAD KBTBD4 KCNT2 KCTD11 KCTD6 KDM6A KIF1B KIF23 KIF3C KIFC1 KLF4 KLF7 KLF9 KLRC3 KNSTRN KPNA2 KRT17 KRT7 KRT8 KYNU LAMA3 LAMB1 LAMC2 LAPTM5 LBR LDOC1 LGALS3 LGSN LHX1 LHX2 LIF LIFR LIN28B LMBRD2 LMCD1 LMNA LNPEP LOXL1 LPP LRCH2 LRCH3 LRRFIP1 LRRN1 LSR LY6E LY6K LYPD6B MAGEA4 MAGEA8 MAGEB2 MALL MAML2 MAOA MAP3K5 MAP4K4 MAP7D1 MAPK13 MAPK9 MBD6 MBOAT2 MCCC2 MCM5 MCM8 MDFIC MDK ME1 MECP2 MEGF10 MEIS2 MEST MET MGST1 MIA2 MICAL2 MICU2 MID1IP1 MIDN MINDY1 MIPOL1 MOAP1 MOXD1 MRPS14 MRTFA MSRB1 MSRB3 MT1E MT1X MTFR2 MX1 MYBL2 MYO10 MYO5C NAB1 NAP1L2 NAP1L5 NCF2 NCOA2 NEFH NEK1 NFATC1 NGEF NID1 NLRP1 NOX5 NPEPL1 NQO2 NR2F1 NR2F6 NR4A2 NRG2 NRIP3 NRP2 NSDHL NTN4 NUP133 OAS1 OGFRL1 OIP5 OLIG1 OSGIN2 OSTM1 PABPC1L PACRGL PAPOLA PARP10 PARP14 PARP9 PCCA PCDH10 PCDHB10 PCDHB6 PCDHB7 PCLAF PCNX4 PDCD6 PDE3B PDGFRA PDK4 PDPR PEG10 PELI1 PELO PGCKA1 PHF12 PHLDB1 PHTF2 PIBF1 PIEZO1 PIGX PIK3CD PIM1 PIM3 PIR PLA2G4A PLAU PLCB1 PLCXD1 PLD1 PLEC PLEK2 PLEKHS1 PLIN2 PLK4 PLOD2 PLPP3 PLSCR1 PLSCR4 PNMA1 PNMA2 POLH PPIB PPL PRAG1 PROCR PRR14 PRSS21 PSD3 PSG6 PSMB9 PSMD2 PSME4 PSPC1 PTPN11 PTPRA PTPRK PTPRR PTX3 QNG1 RAB11FIP3 RAB27B RAC2 RAI14 RALGAPA1 RANBP9 RBL2 RBM20 RBM24 RBP1 RBPMS2 RCOR1 RDH13 RET RFXAP RGS1 RGS2 RHOD RLN2 RNASE4 RPAP3 RPUSD3 RRAGD RRM2 RSAD2 RTKN2 S100A16 S100A2 S100A4 S100P SACM1L SALL1 SAMD3 SAMD4A SAT2 SCAF4 SCAMP1 SCAND3 SCCPDH SCG2 SCG3 SCHIP1 SCIN SCOC SCYL2 SDC2 SEC14L2 SEC61A2 SELENBP1 SELENOM SELENOP SEMA3A SEMA3E SERINC1 SERPINB1 SERPINB6 SERPINE1 SERPINE2 SERPINF1 SETD6 SFXN3 SGO2 SGSH SH3BGRL SHANK2 SHISA2 SHOC1 SIKE1 SIRT1 SIX3 SLC16A9 SLC25A2 SLC27A2 SLC2A1 SLC2A10 SLC38A4 SLC47A1 SLFN13 SLIT2 SLITRK6 SMARCA1 SMC3 SMN1 SMURF2 SNAI2 SNAP25 SNX21 SNX6 SOS2 SOWAHC SOX18 SOX2 SOX9 SP110 SP140 SPAG9 SPECC1 SPHK1 SPIDR SPIN4 SPP1 SPRY1 SPRY2 SPSB1 SPTLC2 SPX SRGAP2C SRPRA SRPX SRSF3 SSBP2 SSTR2 ST6GALNAC2 STAM STAT1 STAT3 STC2 STEAP1 STEAP3 STK17B STK3 STK32A STK38L STMN2 STMN3 STON2 STX3 SUN2 SUN3 SUPT16H SUPT3H SYNE2 SYNE3 SYNGR1 SYNJ1 SYNPO2 TAB2 TAF1C TAP1 TAPBP TBPL1 TCEA3 TCIM TENT5A TFAP2A TFRC TGFA TGFB1I1 TGFBI TGFBR1 THEM4 THRB THY1 TIGAR TIPIN TK1 TMCC1 TMEM116 TMEM132A TMEM154 TMEM156 TMEM200A TMEM63C TMEM87A TMT1A TMT1B TNFRSF21 TOB1 TOP1MT TOR1AIP1 TOX2 TOX3 TP53I3 TPST2 TRAK1 TRIB2 TRIB3 TRIM14 TRIM38 TRIM58 TRIM59 TRIM9 TRIO TRPM4 TSN TSPAN13 TSPAN8 TSPYL5 TUBA4A TUBGCP3 TUFT1 TWIST1 U2AF1 UBE2L6 UBTD1 UGGT2 USP25 VAMP7 VAMP8 VEZT VWA5A WDR76 WNT7A WWP2 YOD1 ZBED2 ZBTB10 ZBTB48 ZDHHC15 ZDHHC2 ZHX2 ZNF117 ZNF185 ZNF207 ZNF229 ZNF492 ZNF585A ZNF703 ZNF83 ZNF92 ZWINT
